Paper: PMC6279486
Source: Rummagene, which extracts columns of genes from supplementary tables. Genes are given as human symbols even where the study used another organism, and not in the table's order.

Column: v1.xml-Table_1-Gene
Genes (5): GAPDH TPM1 TPM2 TPM3 TPM4
